Paper: PMC11871043
Gene lists read by software from the paper's tables and supplementary files (Rummagene). Names were converted to human gene symbols, whatever the organism studied; row order is not kept.

Column: 41467_2025_57185_MOESM4_ESM.xlsx-Genes_used_in_Fig_1D-Top_1_of_genes_with_lowest_negative_RRA_score
Genes (191): PHIP RNF130 DNM2 PSTK OGA STK11 ACYP2 USP18 EYA1 GPX4 SAXO4 PTPN23 MEN1 PDS5A ZNF799 CARNMT1 ANKFN1 UGT1A1 STRAP SEMA3C FANCB GET4 PCYT2 SAMD4B TADA2B FOXP3 RNF2 SPATA31A5 PICALM RRM1 ZBTB2 BCOR CDH2 BPNT2 AKR1B15 FOXK1 BCL2L2 GOLGA7 DDC CARD9 CDC42 MTMR9 CLDN24 MORF4L1 DHX36 CPSF7 VPS16 PTAR1 ACP6 E2F7 ARIH2 IDO1 MARCHF5 ACOT11 WDR7 KAT2A RABIF PATZ1 ARHGDIA LTAP1 FKBP1A ANKHD1 FHL5 KLHL1 SLC39A9 ZNF692 GRIA4 KLHL20 IPMK RAB5C NDUFV1 KEAP1 SLTM NKTR ADRM1 SMARCC2 SEPHS2 HSPE1-MOB4 PTPA PCGF3 DUSP8 CAPZB ZC3H4 ZRANB1 UBR7 TSHZ3 PCGF1 GALK1 MAPKAPK2 MIB1 GET3 SUPT20H PCOLCE MOB4 PPME1 PEX7 SENP1 EEFSEC TBL1X RAB14 SLC12A6 ISM1 ZNF142 ZBTB18 VPS52 PPP4R2 SKP2 BLTP1 BACE2 RBM15 PTDSS1 IGF2BP1 ZFP36L2 H3-5 TRAPPC12 CIROZ HLA-B THAP5 FAM117B UBE2N TIPRL CTNNB1 SMCHD1 CTBP2 PCSK7 EED SPATA12 USP14 JAM3 UBP1 SRSF10 COG3 RING1 EZH2 ELSPBP1 CYP3A5 ATP6V1C2 HIRA CTDSPL2 HSD17B12 ARPC4 SGCA LCMT1 CUL5 NRIP1 CNTN6 TEKT2 TEAD4 SYNCRIP VPS54 COG4 ARMCX1 CDK2 USP49 HECTD1 CKS1B TAF6L KCNH7 DOT1L UBE2F UBE2Q1 WSB2 SIX2 OR2A5 SMURF1 ANKH GPHRB PZP TBL1XR1 SIX1 RAB10 C2CD4C CHID1 ARID1A SLC25A52 CFAP221 SEPSECS SMAD6 ISL1 ADAM9 ZMIZ1 LMO3 NEUROD1 PLEKHM3 CYB5D1 CBLL1 ROBO4 SMURF2 COG2 TOX4 UMPS

Column: 41467_2025_57185_MOESM4_ESM.xlsx-Genes_used_in_Fig_1D-Top_1_of_genes_with_lowest_positive_RRA_score
Genes (190): WDR59 EXOSC2 NUBP2 LARS1 DOHH VKORC1L1 SURF2 NHLRC2 YRDC BRD1 VSX2 INTS3 RBM12 TGIF1 MIOS AURKAIP1 USP22 ZEB1 RUMY3 ATF5 C2CD4B FCF1 ADAT3 RIOK1 DDRGK1 CYCS NOP16 H2BC12 TARS2 BUD23 GBF1 CTU1 MAP4K4 CCDC6 ANAPC5 ELAVL4 POU2F1 CPSF3 NEDD1 LARP1 COX17 CDC25B MRPS28 RPS15A ZNF699 DPH2 PGK1 DHPS RFC5 COPS7B CCNA2 STRADA ZIC3 RPS17 CCND1 DNLZ PPIA TTLL9 NPIPA2 DPH6 CHURC1 NAA15 H2AC19 ACTR5 RXRB YAE1 UFL1 RAE1 PHB2 DDI2 TPT1 SKA2 ATXN1L ENO1 SNAI1 BAX STAU1 BMPR1A ARPC1B LAMTOR2 MRPS27 TAF9 SETDB1 EIF5A POLG2 PHOX2B DACH1 TUFM EIF1AX SLC2A1 PNPLA1 ASB8 GTF3C6 DDX47 RB1 FOXD4L6 BMPR2 RPL29 RPL18A FZR1 MLF2 RPP21 LTO1 STAMBPL1 DDX55 DYRK1A ZNF622 NAA25 ELAVL1 DCAF15 RALGAPB SMDT1 CCDC174 RPS9 CTC1 SETD1B NARS1 DPH5 MAP2K7 PTK6 TUT1 UTP6 SLC39A5 HTRA2 KY AAAS SMAD9 MTRR SPTAN1 UFSP2 UFM1 MAMDC4 KRTAP22-1 OSGEP UBA5 RXRA RPLP2 ATXN7L3 GTF3C3 UQCRQ UQCRC1 H3C13 CMTR1 ENTPD3 ANKRD22 CPSF2 TRIR YARS2 DR1 CDKN1A GPAA1 TWIST1 EXT1 DKC1 SEPHS1 WDR12 EIF3H RPL34 RPLP0 EIF4EBP3 PLRG1 H2AC13 LRP3 SBDS SMAD4 RPL21 CARM1 CDC45 SPOUT1 LONP1 PPRC1 CENPK RPS4X ZIC2 H2AC6 RNASEH2C HAUS3 ATP6V0C PITPNB DARS1 SPDL1 FBXO42 WDR44 MAP3K13 ACVR1 TAF1B MOGAT3 RARA KIF2A XPO5

Column: 41467_2025_57185_MOESM8_ESM.xlsx-CHP134_DMSO-Supplementary_Data_6_Motif_enrichment_at_RARA_binding_regions
Genes (44): EN2 EN1 HOXB3 TFAP4 MEOX1 NEUROG2 VAX1 EVX1 RAX2 DUXA HOXA2 DLX6 PDX1 OLIG3 PAX4 LHX6 EMX1 HOXB2 BHLHE22 LHX2 POU6F2 HESX1 EMX2 VAX2 NEUROD1 OLIG1 TWIST1 ZNF384 VSX2 GBX1 MEOX2 GSX1 MSX2 EVX2 LBX1 MSX1 OLIG2 BSX GBX2 MIXL1 ISX ESX1 LBX2 NEUROD2

Column: 41467_2025_57185_MOESM8_ESM.xlsx-CHP134_1day_RA_treatment-NAME
Genes (82): VSX1 MSC MEOX2 DUXA ALX3 MSX1 RAX2 TFAP4 EMX1 ESX1 ZIC4 HESX1 SHOX NEUROG2 NKX6-1 GATA5 BSX HOXA2 DUX4 EN2 GBX2 VSX2 TGIF2 LHX6 TCF3 EVX1 GSX1 ZIC1 ASCL1 GSX2 ZBTB18 NHLH1 HOXB2 PRRX1 LHX2 VAX1 ISX LBX1 LHX9 PKNOX2 FIGLA EN1 PHOX2A OLIG3 EBF1 TGIF1 GBX1 POU6F1 BHLHE22 BHLHE23 BARX1 LMX1A TCF4 MNX1 ISL2 PROP1 NEUROD1 DLX6 TWIST1 VENTX EVX2 MIXL1 LBX2 MYF6 POU6F2 MEOX1 MSX2 USF1 RAX PKNOX1 PAX4 NKX6-2 EMX2 PDX1 NOTO NEUROD2 LMX1B UNCX HOXB3 OLIG2 VAX2 OLIG1

Column: 41467_2025_57185_MOESM15_ESM.xlsx-Fig_2c_i_j_k-Figure_2c
Genes (653): PRKCH KIT MAPK8 SCN1A TOP2B KCND1 HTR1B ADRA1A GABRG2 ADH1A TRPM8 TLR9 CYP3A43 HTR2C PPAT KCNJ11 BRD3 P2RY12 SRD5A3 HDAC6 ROCK1 NDUFAF4 TRPA1 HTR1A AURKB ADA AXL XDH CHRM4 P2RX3 HRH4 NDUFC1 CDK18 PTGIR EPHA6 SLC12A3 PRKCZ NDUFV3 EPHB3 NDUFV2 CHRNB2 TACR3 MEN1 PIK3R5 RXRB SMO SV2A NR1H3 NDUFB1 GABRG1 CDK5 ADH1C RRM2 CDK1 ESR2 JAK1 KCND2 MET PRKACA KCNQ5 PPARA SCNN1G KEAP1 WEE1 CA2 TLR7 ATP1A1 CA5A FGFR4 CACNA1C PDE6D PLAT KCNA5 CA4 ADRA1D C5AR1 BRD2 NDUFS5 OPRM1 NDUFB6 CDK10 KCNF1 EPHB6 MMP8 EGFR EPHA8 CHRM1 TUBB6 S1PR4 TUBB4A ADORA3 KCND3 MAP2K1 GRIK3 ACE HTR3C ATP1A3 MAPK14 ABAT KCNV2 NDUFB5 DPP4 AR HRH3 CDK3 POLA1 CHRNA4 RARA HTR1F HDAC11 MT-ND1 NDUFA13 SRPK1 NPC1L1 COMT NDUFA7 NDUFB7 PDE3A NPY5R NDUFS2 TUBB4B IMPA1 ADRB2 SRD5A1 FGFR3 GABRA3 PIK3R3 KCNA1 MTOR GRIN1 ADORA2B FAAH OPRD1 PDE4A S1PR2 CHEK2 IKBKB KCNC2 AKT2 RYR1 ERBB4 SCN2A SLC5A2 GABRA2 GUCY1B1 EPHA5 ITK PDE1A KCNH5 VDR NTRK1 CRBN SCNN1A KCNC1 ACHE ALOX5 KCNS3 ADRA2B CHRNB4 KCNH8 TUBB2A TXNRD1 AVPR1A KCNS2 PIK3CD NR3C1 RPS6KB1 ABCA1 VKORC1 GRIN3B TOP2A GRM3 PDE6G PRKCI MTTP GNRHR PDGFRB HTR6 ERBB2 MAPK9 NDUFA2 GCGR DDR2 CXCR4 TUBB1 FFAR1 MAPK11 NR1H4 SLC12A1 HRH1 MAPKAPK5 HDAC10 PDE2A HTR3B PIK3CB ADRA2A ODC1 CHRNA7 CHRM5 ADORA2A AKT3 RAF1 EPHA1 ADH1B MAPK10 PPARD CHRNB1 NDUFS6 CACNA1S MMP7 EPHB4 CDK4 NDUFA5 MYC GAA ALK TACR1 POLE CNR1 PIK3R2 DRD4 NDUFB3 PIK3CA FGFR2 MT-ND4 NDUFB4 GRIN2D CDK17 GRIA4 KCNH4 FKBP1A CACNA1I CHRND HTR1D EDNRA PPARG ADRA2C KCNK2 RPS6KB2 DOT1L KCNA4 IMPDH1 NDUFB10 SYK CACNA1D NDUFAF1 CCR5 MPL FLT3 GRIK5 NDUFA11 CA12 CDK16 S1PR1 GPD2 CHRNE KCNA6 BDKRB1 PSMB5 KCNA2 PTGER1 PDE3B MST1R NTRK3 EPHA10 FGR PDE6A KCNK18 PDE6B CYP19A1 CACNA1F SCN3A FYN UGCG REN AURKC NTRK2 ATP4A CDK13 ALDH2 CHRFAM7A GRIK2 MGAM ADRB1 HTR2A KCNMA1 SCNN1B SIGMAR1 CYP3A5 CA9 CCKBR PDE4B GRIA2 SLC6A4 HDAC7 SRMS PDE6H KAT2A PDE8A CDK12 PAK4 CDK9 SCN11A PDE6C KCNA10 PDE4D SLC22A12 PTK2 KCNK9 AGTR1 GLRA1 RXRG CCR1 CDK20 CA3 GABRA1 KAT6A HDAC2 KCNA3 EP300 GRM2 NDUFA12 PARP3 PDE8B CSNK2A1 HCN4 CFTR HTR2B KCNG1 BRD4 KCNH7 MAPK1 SCN5A PDE1C GRIK1 KCNQ4 BCR KCNG4 PTGER3 CCR9 CDC7 POLD1 CNR2 GABBR1 BRAF ATR HCRTR1 TRPV1 CXCR1 BHMT2 MMP1 GRIA3 NDUFS7 NR3C2 TYMS CDK19 CA7 KCNQ2 P2RX7 PIK3R1 EPHB2 HMGCR NDUFS3 PDE7A PIM1 ALDH5A1 NDUFA1 CDK8 PDE4C MAOB TPO SCN9A CHRNA3 KCNQ3 F2R CALCRL FGFR1 SLC22A11 FRK FLT1 DNMT3A CA1 PTGDR2 GABRA5 CDK7 NDUFA8 EPHA2 S1PR5 NDUFA6 MAPK3 RET PIM3 HDAC9 CLCN2 AKT1 DRD1 TOP1 ROCK2 MAPKAPK2 SLC18A2 IDH1 DDC BCL2 TTK CACNA1G SLC22A6 CHRM2 HCK ABL1 NDUFB2 KCNJ2 NDUFB9 KCNH1 MAP2K2 MAP3K12 AVPR1B GSK3A KCNS1 HTR3A ATM INSR CDK15 HSD3B2 SRC TUBB PDE7B GRIN2C ADRA1B NDUFS4 CRHR1 TUBB2B KCNA7 RARB NDUFB11 CASR CHRNG HDAC1 IMPDH2 PNLIP SLC22A8 HDAC3 MCL1 ADRB3 HTR3E CDK14 PTGDR PTGER2 NR1H2 AMY2A TYR ADORA1 MT-ND5 GSR ITGB3 PLG NDUFA9 RORC CYP3A4 HRH2 MYCN KCNB2 SLC6A2 PDE5A SCN10A TACR2 CYP17A1 SRD5A2 CA6 CA13 TUBB3 BDKRB2 BCL2L1 ABCC8 CDK6 EDNRB ARAF FLT4 TOP1MT GABRA4 PRKCD KCNC4 CA14 PGR PTK6 JAK2 MT-ND6 RRM1 TRPV3 NDUFA10 KCNH6 TRPV4 PIK3CG F2 DRD2 KCNQ1 DHODH GART GABRB3 PRKD3 KCNC3 MT-ND3 OPRK1 EPHA7 MTNR1A PRKCQ MTNR1B EPHA3 RXRA GRIN3A HPD MME PTGS2 DRD3 FDPS TYK2 SCN7A ACVRL1 F10 DIO1 PDE10A MAP3K5 TYMP ERBB3 SCN8A NDUFAB1 CA5B PDE1B IDH2 TH PARP2 AURKA PRKACG YES1 RARG AVPR2 GABRG3 PRKCB MAOA LIPF CDK11B CACNA1B KCNH2 NDUFAF2 NDUFA3 BTK PAH LCK ABCC9 GRM5 PDE9A KDR SLC29A1 GRIA1 CCR2 RYR3 KCNH3 LYN MC4R THRA NDUFAF3 CACNA1H HTR4 PTGS1 CYP3A7 PRKCE CYP3A7-CYP3A51P FASN CYSLTR1 MAP3K9 MAP3K1 SLC6A3 MT-ND4L DRD5 KCNK3 CXCR2 CYP11B1 PRKCA HDAC5 CPS1 S1PR3 GABRA6 KCNV1 HDAC8 KCNG3 DPEP1 KCNK10 HCRTR2 COXFA4 IGF1R MAP3K10 SLC6A1 ANO1 PTGER4 PRKD1 BHMT BLK GRIK4 PDPK1 DNMT1 MDM2 CHRM3 TEK CHEK1 COXFA4L2 CSF1R GSK3B NDUFC2 PRKACB THRB EZH2 ATP1A2 OPRL1 ESR1 DHFR NDUFS8 KCNJ8 HTR7 GABRB1 PRKCG GRIN2B MT-ND2 SCN4A NDUFS1 GABRB2 PARP1 PRKDC KCNN4 CYP11A1 PLK1 CACNA2D1 PLK4 NDUFV1 MAP3K11 EPHA4 PTGFR GGCX JAK3 EPHB1 KAT6B PIM2 TUBB8 NDUFB8 GRIN2A CHRNA1 KCNB1 HDAC4 KCNG2 HTR3D SGK1 MMP13 PDGFRA ATP1A4 CDK2

Column: 41467_2025_57185_MOESM15_ESM.xlsx-Fig_S8c_d_j-l-Figure_S8c
Genes (69): ITGA5 SCN4A RHOC RHOG RND1 EPHA7 PLXNA2 ROBO2 CACNA1F SEMA5B SCN2A ALCAM ITGA1 NRP1 SRGAP3 UNC5B ITGA2B RPL36 SEMA4B ABLIM1 ARTN ITGAV ABLIM2 NCAN EPHB1 CACNB4 MYO10 PAK6 PLXNC1 COL4A1 EPHA3 SCN3A SEMA3E GFRA2 COL6A6 PLXNA4 PLXNB3 NFATC1 CACNA1D MET SEMA3B LAMA1 CD72 SEMA3D UNC5D TRPC5 HTRA1 CNTN2 STIP1 CNTN1 ITGA2 COL4A3 EFNA1 CHL1 AGRN LIMK1 EPHA5 COL4A4 RPL35 ANK3 SEMA6B ABLIM3 RPL22 SEMA3G SEMA4G SLIT1 ID1 RPL21 RPS6KA4

Column: 41467_2025_57185_MOESM15_ESM.xlsx-Fig_S9-Figure_S9b
Genes (6): ID1 ID3 ID2 SMAD4 ID4 SMAD9
